Paper: PMC6393376
Gene lists read by software from the paper's tables and supplementary files (Rummagene). Names were converted to human gene symbols, whatever the organism studied; row order is not kept.

Column: Table_2.xlsx-Genomic_Variants-Unnamed_9; Table_1.XLSX-Genomic_Variants-Unnamed_9
Caption: in this study are included in the manuscript and the Supplementary Files (Tables S1, **S2**)  Full dataset of genetic variants and clinical data. The sheet entitled Genetic Variants contains all the variants found by NGS before validation and patients filtering (raw data). Variants with the annotation ARTIFACT in the column Functional Class correspond to the variations not confirmed by Sanger sequencing validation and discarded in the final evaluation. The sheet Patients Raw contains the chip and barcode identification, and clinical data from all the patients initially sequenced, including U-HAE patients posteriorly excluded from NGS analysis  Click here for additional data file
Genes (15): ACE BDKRB1 BDKRB2 CPM CPN1 ENPEP F12 KLK1 KLKB1 KNG1 MME NOS3 PRCP SERPING1 TAC1
